Paper: PMC12436004
Source: Rummagene, which extracts columns of genes from supplementary tables. Genes are given as human symbols even where the study used another organism, and not in the table's order.

Column: 5676471.f2.docx-0-Gene
Genes (15): AXIN2, BAG3, BCL2, CASP9, CYCS, DDIT4, EGFR, GPT, MMP1, MMP3, NLRP3, SIRT2, TLR7, WIF1, ZC3H12A

Column: 5676471.f2.docx-1-Gene
Genes (17): AXIN2, BAG3, BCL2, CASP9, CYCS, DDIT4, EGFR, GPT, MMP1, MMP3, NLRP3, OPRK1, SIRT2, SLTM, TLR7, WIF1, ZC3H12A

Column: 5676471.f2.docx-2-Gene
Genes (5): BCL2, EGFR, NLRP3, SIRT2, ZC3H12A
